Source: Rummagene, which extracts columns of genes from supplementary tables. Genes are given as human symbols even where the study used another organism, and not in the table's order.

Genes (27): ACTA2, ARPIN-AP3S2, BST2, CCL5, CD24, EDN1, IFI27, IFI44L, IFI6, IFIT1, IFIT2, IFIT3, IFITM1, IGFBP3, INHBE, MED29, MX2, MYL9, OAS1, OAS2, OASL, RSAD2, SEMA5A, SIRPA, TGFB1I1, TRIM22, ZNF48
Column: 41419_2021_Article_3933.nxml--Gene_name
Caption: To investigate the molecular mechanisms of FAM**6**  Comparison group expression difference analysis resultCCL5IFIT1TRIM22MX2BST2RSAD2OASLIFI6IFI27IFIT2OAS2IFIT3OAS1IFI44LIFITM1C15orf38-AP3S2MYL9SEMA5AINHBEMED29IGFBP3ACTA2SNHG18SIRPATGFB1I1EDN1CD24ZNF48

Paper: PMC8253826
